Paper: PMC12215881
Gene lists read by software from the paper's tables and supplementary files (Rummagene). Names were converted to human gene symbols, whatever the organism studied; row order is not kept.

Column: 41598_2025_5426_MOESM1_ESM.pdf-2-Unnamed_0
Genes (8): RPS13, RPS15, RPS16, RPS17, RPS18, RPS19, RPS20, RPS21
